Gene lists read by software from the paper's tables and supplementary files (Rummagene). Names were converted to human gene symbols, whatever the organism studied; row order is not kept.

Genes (16): DSC2, ESYT1, DSC3, PRKCD, CLTC, PTK2, SRC, YES1, ARHGAP35, MAPK10, MAPK7, MAPK8, ITGB4, FLNB, CAVIN1, KIAA1217
Column: v1.xml-Table_1-PTYR_protein

Paper: PMC3777806
